Gene lists read by software from the paper's tables and supplementary files (Rummagene). Names were converted to human gene symbols, whatever the organism studied; row order is not kept.

Genes (13): ADCY8, CHPF2, EPHB2, EPS15, FAM76A, HIPK2, HS6ST2, HSPG2, RBM20, SHROOM3, TG, YIPF3, ZSWIM5
Column: supp_g3.114.015669_TableS2.xlsx-Supplememental_Table_2-Unnamed_2
Caption: Supporting Information

Genes (14): ADCY8, CHPF2, EPHB2, EPS15, FAM76A, HIPK2, HS6ST2, HSPG2, OPRD1, RBM20, SHROOM3, TG, YIPF3, ZSWIM5
Column: supp_g3.114.015669_TableS1.xlsx-Supplemental_Table_1-Unnamed_3
Caption: Supporting Information

Genes (14): ADCY8, CHPF2, EPHB2, EPS15, FAM76A, HIPK2, HS6ST2, HSPG2, RBM20, SHROOM3, TBXT, TG, YIPF3, ZSWIM5
Column: 167.pdf-3-Unnamed_2

Paper: PMC4321025
